Paper: PMC10821484
Source: Rummagene, which extracts columns of genes from supplementary tables. Genes are given as human symbols even where the study used another organism, and not in the table's order.

Column: main.nxml-Table_2-Gene
Genes (9): CXCL1, CXCL8, GAPDH, ICAM1, PTGER1, PTGER2, PTGER3, PTGER4, RSPO3
